Paper: PMC11146744 (part 1 of 3)
Source: Rummagene, which extracts columns of genes from supplementary tables. Genes are given as human symbols even where the study used another organism, and not in the table's order.

Column: pone.0298965.s007.xls-S3_Table_-_DGE-S3_Table
Genes (131): ACAN, ADAMTS8, AFF2, ANXA1, AP3B2, ARFGEF3, ARRDC3, ASTN1, B3GAT1, BEND6, BEST1, C5, CBLN1, CCKBR, CD24, CDH4, CHD5, CHGA, CHGB, CHRM3, CLDN1, CLVS2, COL12A1, CR2, CRTAC1, CTNND2, CYP4X1, DAB1, DEPP1, DHRS2, DNAAF11, DPYD, EGR1, ETS1, FAM174B, FAM78B, FGD5, FLRT2, FOSB, FSTL4, FUT9, GABBR2, GABRA2, GABRE, GPR50, GRM8, HERPUD1, HMOX1, HSD3B7, HSP90B1, HSPA5, HYOU1, IGSF11, IGSF21, KCNA1, KCNA2, KCNB1, KCNK2, KCNMA1, KCNQ3, KCNS3, LRATD1, MAF, MAL2, MANF, MAP2, MUC3A, MYRIP, NALF1, NELL1, NMNAT2, NRG1, NTNG1, NTRK3, NUPR1, NWD2, OLFM1, OSTN, PAK5, PCSK2, PDE1B, PDE4B, PDIA4, PGCKA1, PGR, PLAC8L1, PLD5, PLPPR4, PPP2R2C, PTCHD1, PTCHD4, PTPRZ1, PTX3, RAB3C, RCAN2, RGS7BP, RIMBP2, RIMS1, RIMS2, RTN1, SCG3, SCN3B, SCN9A, SH2D3C, SLC16A6, SLC1A2, SLC1A4, SLC35F3, SLC6A17, SLC7A11, SORCS1, SPOCK1, ST6GAL2, ST6GALNAC5, ST8SIA2, STAC, STXBP6, SUSD4, SV2C, SYT13, SYT14, SYT9, TCIM, TMEM132B, TNC, TRPA1, TUNAR, UNC13A, UNC80, VSNL1, VSTM2B

Column: pone.0298965.s009.xls-S5_Table_-_MXE-Unnamed_1
Genes (1630): AACS, AAMDC, AARSD1, AASDH, AASS, ABCB10, ABCC1, ABCD4, ABHD14A, ABHD18, ABHD5, ABI1, ABI2, ACAA1, ACAD10, ACAD11, ACAD8, ACADM, ACAT1, ACLY, ACP1, ACSL1, ACSS1, ACTL6A, ACTN4, ACTR1A, ACTR2, ACTR6, ACY1, ADA, ADAM15, ADAM17, ADAM9, ADCK2, ADD3, ADGRB2, ADK, ADNP, ADSL, AFMID, AGAP1, AGK, AGPAT5, AHSA1, AIP, AK4, AK7, AKAP8L, AKIRIN1, AKR7A2, AKT1, AKT3, ALDH16A1, ALDH18A1, ALDH1A2, ALDH2, ALDH7A1, ALDOA, ALG8, ALG9, ALKBH3, ALKBH5, ALKBH6, ALKBH8, AMBRA1, AMDHD2, AMMECR1L, AMOT, AMOTL1, ANAPC1, ANAPC11, ANAPC5, ANAPC7, ANKIB1, ANKRD13A, ANKRD13C, ANKRD17, ANKRD27, ANKRD54, ANO10, ANP32E, ANXA11, ANXA4, AP1AR, AP1G1, AP2B1, AP2M1, AP3S1, AP3S2, APEH, APH1A, APOO, APP, ARCN1, ARF4, ARF5, ARFGAP2, ARFGEF2, ARHGAP12, ARHGDIA, ARID1B, ARIH2, ARL1, ARL13B, ARL3, ARL5B, ARMC1, ARMC10, ARMC8, ARPC2, ARPIN-AP3S2, ARRB2, ASH2L, ASIC1, ASPH, ASS1, ATAD1, ATAD5, ATE1, ATF2, ATG13, ATG3, ATG4B, ATG4D, ATIC, ATL2, ATM, ATOX1, ATP11A, ATP13A3, ATP5F1A, ATP5MG, ATP5MJ, ATP6AP1, ATP6V0A1, ATP7B, ATR, ATXN10, AURKA, B3GALNT2, B4GALT4, B4GALT6, B9D1, BABAM2, BAG6, BAP1, BAZ1B, BBS1, BCAS2, BCL2L12, BCL2L13, BCL7B, BCS1L, BID, BIN1, BIRC6, BKGD, BLMH, BLTP2, BLTP3A, BMP7, BOP1, BORA, BRD7, BRD8, BSDC1, BTAF1, BTBD2, BTN2A2, BTN3A2, BUB1B, BUD23, BZW1, C11orf24, C12orf43, C1QBP, C1orf50, C2CD5, C9orf78, CAB39, CABIN1, CACUL1, CAD, CALU, CANX, CAPN7, CAPRIN2, CASK, CASP8AP2, CAST, CBFB, CBX4, CBX5, CCAR1, CCDC117, CCDC138, CCDC14, CCDC142, CCDC59, CCDC85C, CCDC91, CCM2, CCNT1, CCNY, CCP110, CCT2, CCT3, CCT7, CD164, CD46, CDC123, CDC25C, CDC27, CDC5L, CDCA7, CDK4, CDK7, CDKN3, CDS1, CENPH, CENPN, CENPO, CENPT, CEP164, CEP290, CEP72, CEP85, CERS4, CFAP263, CFAP298, CFAP36, CFDP1, CHD3, CHD8, CHEK1, CHEK2, CHID1, CHN1, CHP1, CHTOP, CIAPIN1, CIB2, CIBAR1, CIP2A, CIZ1, CKLF, CKLF-CMTM1, CLCC1, CLIC1, CLK1, CLN3, CLN6, CLPB, CLPTM1L, CLPX, CMC1, CMC2, CMIP, CMTR1, CNDP2, CNOT10, CNOT11, CNOT2, CNOT8, CNTLN, COG6, COLGALT1, COMMD4, COMT, COPE, COPS3, COPS6, COPS7B, COPS8, COPZ1, COQ9, CORO1B, COX10, CPNE1, CPNE2, CPSF1, CPSF4, CRAT, CRCP, CREB5, CREBBP, CRELD2, CREM, CRLF3, CRLS1, CRTAP, CRTC1, CRTC2, CRYL1, CRYZL1, CS, CSDE1, CSE1L, CSGALNACT2, CSNK1D, CSNK2A2, CTBP1, CTBP2, CTDP1, CTDSP2, CTDSPL2, CTH, CTNNA1, CTNNAL1, CTNND1, CTPS2, CTTN, CUX1, CWF19L1, CYB5R4, CYFIP2, CYRIB, DAGLB, DAP3, DARS2, DAZAP1, DBNL, DCAF12, DCAF6, DCP1A, DCTN6, DDB2, DDX11, DDX17, DDX19A, DDX42, DDX47, DDX49, DDX5, DDX50, DDX55, DEF8, DEK, DENND10, DENND1A, DEPDC1, DEPDC1B, DERL2, DET1, DFFA, DGCR2, DGKZ, DGUOK, DHDDS, DHRS11, DHRS4, DHX40, DHX9, DIP2A, DIP2B, DLG1, DLST, DMAC2, DMKN, DMTF1, DNAJB6, DNAJC10, DNAJC11, DNAJC7, DNAL4, DNM1L, DNM2, DNMT1, DONSON, DOT1L, DPH2, DPH5, DPM1, DPP8, DPY19L1, DPY19L4, DPY30, DRAM2, DTD1, DTNB, DUS2, DUSP22, DYM, DYNC1LI2, DZIP3, EAPP, ECD, ECHDC1, ECI2, EDEM2, EEF1AKMT2, EEF1D, EEF2KMT, EFHC1, EGFL7, EGLN1, EI24, EIF2A, EIF2AK1, EIF2D, EIF3A, EIF3G, EIF3H, EIF3I, EIF3K, EIF3L, EIF3M, EIF4B, EIF4E, EIF4G1, EIF4G3, EIF5A, EIPR1, ELF2, ELOC, ELOVL1, ELOVL5, ELP2, ELP3, ELP6, EMC1, EMC3, EMC7, EMC8, EML2, EMSY, ENAH, EP300, EPB41, EPB41L1, EPB41L2, EPB41L3, EPHB4, EPN1, EPRS1, EPS15, EPS15L1, ERG28, ERGIC1, ERI3, ERMARD, ERP44, ESCO1, ESYT1, ESYT2, ETF1, ETFA, EXD2, EXO1, EXOC1, EXOC5, EXOC6, EXOC6B, EXOSC1, EXOSC10, EXOSC9, EXT2, EXTL3, EYA3, EZH1, FAF1, FAHD2A, FAM120A, FAM120B, FAM168B, FAM219B, FAM8A1, FANCA, FANCD2, FANCE, FANCI, FANCL, FARP1, FASTK, FASTKD4, FBLN1, FBXL6, FBXO17, FBXW4, FCGRT, FCHSD2, FEZ2, FGFR1, FGFR2, FGFR3, FGFR4, FHL2, FKBP10, FKBP5, FKBP8, FLAD1, FLCN, FLOT1, FLOT2, FOXJ3, FOXK2, FOXM1, FOXN3, FOXRED1, FPGS, FRA10AC1, FSD1, FTH1, FTO, FUBP3, FUNDC1, FXR2, FXYD5, FYN, G3BP1, G3BP2, GAA, GABPA, GAK, GALNT1, GALNT10, GALNT7, GALT, GAPVD1, GART, GATAD2A, GCOM1, GEMIN2, GINM1, GINS1, GIPC1, GLB1, GLCE, GLE1, GLRX3, GLS, GNAI3, GNB1, GNG4, GNL2, GNPDA2, GNS, GOLM2, GOLPH3L, GON4L, GOT2, GPATCH2L, GPR108, GPSM2, GRAMD1A, GRB10, GSR, GSS, GSTO1, GSTP1, GSTZ1, GTF2H1, GTF2H2, GTF2H3, GTF3C1, GTPBP10, GTPBP3, GTSE1, GUSB, GXYLT2, H2AZ2, HABP4, HACD3, HACL1, HAGH, HARS1, HAT1, HAUS1, HAUS2, HBS1L, HDAC5, HDAC8, HDDC2, HDLBP, HEATR5A, HEATR5B, HERC2, HERC4, HEXA, HIF1A, HIKESHI, HJURP, HM13, HMBS, HMCES, HMG20B, HMGN1, HMGN2, HMGN3, HNRNPA3, HNRNPAB, HNRNPC, HNRNPDL, HNRNPH1, HNRNPLL, HNRNPM, HP1BP3, HPF1, HSDL2, HSP90AB1, HSPA13, HSPA4, HSPA4L, HSPE1-MOB4, HTD2, HYCC1, ICE1, ICE2, ICMT, IDE, IDH3A, IFNAR1, IFNAR2-IL10RB, IFT140, IFT25, IFT38, IFT80, IFT81, IFTAP, IGF2BP2, IGF2BP3, IL6ST, ILRUN, IMMT, IMPACT, IMPDH2, ING4, INPPL1, INTS10, INTS11, INTS8, IP6K1, IQGAP3, IRAK1, IRF3, ISYNA1, ITGB3BP, ITGB5, ITPK1, ITSN1, JARID2, JTB, KANSL2, KANSL3, KARS1, KAT7, KATNB1, KCTD10, KCTD20, KDELR2, KDM1B, KDM5B, KDM5C, KDSR, KHDRBS1, KHDRBS3, KHSRP, KIAA0319L, KIAA1191, KIF11, KIF1C, KIF23, KIF26A, KLF12, KLHDC3, KLHL20, KMT5A, KNL1, KNSTRN, KNTC1, KPNA5, KPNB1, KRAS, KRI1, KTN1, KYAT3, LARGE1, LARP1B, LARP4, LARP4B, LARS1, LARS2, LAS1L, LATS1, LBR, LDAH, LDHA, LDLR, LETM1, LETMD1, LGALSL, LIG1, LMBR1, LMNB2, LONP1, LPCAT3, LRP5, LRRC20, LRRC40, LRRC41, LRRC59, LSM10, LSM14A, LSM14B, LTA4H, LTAP1, LTBP4, LTN1, LUC7L3, LY75-CD302, LYPLA1, LYPLAL1, LYRM1, LZIC, MACF1, MACROH2A1, MACROH2A2, MAD1L1, MAEA, MAGED1, MAGED2, MAGT1, MAN2B1, MAN2C1, MAP2K4, MAP4, MAP4K4, MAPK14, MAPK6, MAPK8, MAPK9, MAPKAP1, MAPKAPK5, MARCHF5, MARCHF7, MARF1, MARK3, MAST2, MATK, MATR3, MAVS, MBD1, MBD2, MBNL1, MBOAT2, MCCC2, MCM2, MCM6, MCM8, MDH1, MDM2, MED1, MED13, MED13L, MED24, MEF2A, MEF2D, MEGF8, MELK, METTL26, METTL2B, METTL5, METTL8, MFF, MFN2, MGME1, MGRN1, MIB2, MIF4GD, MINDY3, MINPP1, MIS18A, MIS18BP1, MKRN1, MKS1, MLLT3, MMAB, MNAT1, MND1, MOB4, MOCS2, MORF4L1, MORF4L2, MOV10, MPDU1, MPDZ, MPHOSPH9, MPRIP, MPV17, MRC2, MRE11, MRPL15, MRPL30, MRPL37, MRPL39, MRPL4, MRPL45, MRPL48, MRPL55, MRPS15, MRPS18A, MRPS18C, MRPS25, MRRF, MSH2, MSH5, MSH6, MSI2, MTA1, MTA3, MTCH2, MTFR1, MTG2, MTHFD1, MTHFSD, MTIF2, MTIF3, MTMR1, MTMR14, MTR, MTX2, MVB12A, MVK, MYCBP2, MYL6, MYO19, N4BP2L2, NAA20, NAA25, NAA60, NAB1, NAP1L1, NARF, NARS2, NASP, NBN, NBPF9, NCAPD3, NCAPG, NDC1, NDEL1, NDRG1, NDUFA10, NDUFA13, NDUFA5, NDUFAB1, NDUFS1, NDUFS2, NDUFS4, NDUFV2, NEDD1, NEDD8-MDP1, NEMF, NEO1, NET1, NF1, NFATC3, NFE2L3, NFIX, NFU1, NFYB, NFYC, NGLY1, NICOL1, NID1, NIN, NIPA2, NIPBL, NIPSNAP2, NME1-NME2, NMRAL1, NMU, NOAZFP, NOL10, NOL11, NOL8, NOL9, NOP16, NPEPPS, NPLOC4, NPM1, NPRL2, NPRL3, NPTN, NR2C1, NRAS, NRDC, NSD2, NSDHL, NSMF, NSUN2, NT5C2, NT5C3B, NT5DC2, NUBP1, NUBP2, NUCKS1, NUCLEOLIN, NUDT3, NUDT5, NUMA1, NUMB, NUP133, NUP160, NUP188, NUP214, NUP43, NUP54, NUP85, NUP88, NUSAP1, NUTF2, NVL, NXF1, OCLN, ODF2, OFD1, OGDH, OGFOD1, OGT, OPA1, ORC4, ORC5, ORC6, OSBPL1A, OTUD5, OTULIN, OXCT1, OXSR1, P3H4, P4HA1, P4HA2, PAAF1, PABPC1, PACC1, PACRGL, PACS2, PAIP1, PAK1, PALLD, PAPOLA, PARK7, PARN, PARPBP, PARVB, PAWR, PBRM1, PBX1, PCBP2, PCCA, PCCB, PCID2, PCNP, PCNX1, PCSK6, PCYT1A, PDCD2, PDCD5, PDCD6, PDE9A, PDHX, PDK1, PDLIM7, PDSS1, PDXK, PDZD8, PEMT, PER1, PEX14, PEX7, PFDN5, PFKL, PFKM, PGAP2, PHAX, PHC1, PHF10, PHF20, PHF21A, PHTF1, PHTF2, PHYH, PHYHD1, PHYKPL, PI4KB, PIBF1, PIGF, PIGK, PIGP, PIGS, PIK3C3, PIK3CB, PIKFYVE, PILRB, PIN4, PIP4K2A, PIP5K1A, PITPNA, PKM, PKN2, PKN3, PLA2G6, PLAGL1, PLAT, PLEKHB2, PLGRKT, PLK4, PLOD1, PLOD2, PLS3, PLSCR1, PMF1, PMF1-BGLAP, PMS1, PNKP, PNPLA8, POC1B, POGK, POLA1, POLB, POLD1, POLDIP3, POLE, POLE3, POLK, POLL, POLR1B, POLR2G, POLR3GL, POLR3H, POMGNT1, POP5, POT1, POU2F1, PPA1, PPA2, PPHLN1, PPIA, PPIL3, PPM1D, PPM1G, PPM1K, PPOX, PPP1CB, PPP1R12A, PPP1R8, PPP2CA, PPP2R1B, PPP2R2A, PPP2R3C, PPP2R5C, PPP3CB, PPP4C, PPP6R2, PPP6R3, PPRC1, PRDM4, PREPL, PRKAA2, PRKACA, PRKAR2A, PRKCZ, PRKDC, PRKRIP1, PRMT2, PRMT3, PRMT5, PRMT7, PRPF3, PRPF40A, PRPSAP1, PRPSAP2, PRR5-ARHGAP8, PRRC2C, PRUNE1, PSAT1, PSMA4, PSMA6, PSMB3, PSMB7, PSMD1, PSMD13, PSME3, PSME4, PSPH, PTAR1, PTCD2, PTDSS1, PTDSS2, PTGES3, PTGES3L-AARSD1, PTGR2, PTK2, PTK7, PTMA, PTPA, PTPN11, PTPN13, PTPN2, PTPRF, PTPRU, PUM1, PUS1, PUS7, PYCR2, QPCTL, R3HDM1, RAB11FIP3, RAB11FIP4, RAB13, RAB18, RAB1A, RAB34, RAB3GAP2, RAB4A, RAB5B, RAB5IF, RAB6A, RABEPK, RABGGTB, RAD17, RAD23B, RAD50, RAD51C, RAD54L, RADIL, RALGAPB, RALGPS2, RALY, RANGAP1, RAP1B, RAP1GDS1, RARS2, RAVER1, RBBP4, RBBP7, RBBP8, RBFA, RBFOX2, RBL2, RBM23, RBM27, RBM39, RBM6, RBMS2, RBMX, RBX1, RC3H2, RCAN3, RCC1, RDM1, RELA, REV3L, REX1BD, RFC1, RFC2, RFC4, RFC5, RFWD3, RGP1, RGS10, RHBDD3, RHOBTB1, RHOT2, RHPN2, RIMS3, RINT1, RIPK1, RMDN1, RNF115, RNF121, RNF123, RNF138, RNF14, RNF213, RNF4, RNF40, RNPEP, RNPEPL1, RPA1, RPAIN, RPAP2, RPE, RPL10A, RPL13A, RPL18, RPL18A, RPL21, RPL26, RPL3, RPL32, RPL36, RPL4, RPL9, RPLP0, RPN1, RPN2, RPS10-NUDT3, RPS13, RPS2, RPS21, RPS24, RPS3, RPS5, RPS7, RPS9, RPSA, RPTOR, RRAGD, RRM2B, RRP1B, RTCA, RTF2, RTKN2, RTN3, RUSC1, RUVBL1, RWDD1, RWDD3, SAE1, SAMD11, SAP30, SARNP, SASS6, SAV1, SCAF8, SCAMP1, SCAP, SCARB1, SCFD1, SCMH1, SCP2, SCPEP1, SCRN3, SDHA, SEC11A, SEC23A, SEC24B, SEC31A, SECISBP2, SELENBP1, SELENOI, SENP1, SENP2, SEPTIN10, SEPTIN2, SERBP1, SERF2, SERGEF, SERPINE2, SESN3, SETD2, SETD4, SETD7, SETDB1, SEZ6L2, SF1, SF3A3, SF3B1, SF3B2, SFI1, SFXN2, SGSH, SH3BP5, SH3GL3, SH3GLB1, SH3GLB2, SHLD2, SHOC2, SIGMAR1, SIN3A, SIRAL1, SIRT1, SIRT6, SKA3, SLAIN1, SLC17A5, SLC20A2, SLC22A17, SLC25A1, SLC25A12, SLC25A13, SLC25A17, SLC25A23, SLC25A26, SLC25A3, SLC25A30, SLC25A33, SLC25A36, SLC25A38, SLC25A39, SLC29A2, SLC30A5, SLC30A9, SLC33A1, SLC35A3, SLC35B2, SLC35B4, SLC35F5, SLC37A3, SLC39A14, SLC39A9, SLC50A1, SLC5A6, SLC66A2, SLC71A2, SLC75A1, SLC7A1, SLC7A6, SLIT2, SLK, SLTM, SLX9, SMARCC1, SMARCD1, SMARCE1, SMC2, SMC4, SMG1, SMG7, SMPD4, SMU1, SNAPC3, SNCB, SND1, SNF8, SNRNP70, SNRPD3, SNRPE, SNX1, SNX17, SNX25, SNX5, SNX6, SOAT1, SORD, SOS1, SP3, SPAST, SPC25, SPDYA, SPECC1L, SPEN, SPG21, SPIDR, SPNS1, SPPL3, SRBD1, SRCAP, SREBF2, SRGAP2C, SRM, SRP54, SRPK2, SRSF11, SRSF3, SRSF5, SSB, SSBP3, ST13, ST3GAL4, STAG1, STAT5B, STAU1, STAU2, STEEP1, STK25, STK26, STK3, STK40, STOML2, STRADA, STRADB, STT3A, STYXL1, SUB1, SUGP1, SUGP2, SUGT1, SUMF2, SUN1, SUPT16H, SWAP70, SYAP1, SYMPK, SYNE2, SYNJ2BP-COX16, TACC3, TADA2A, TADA3, TAF1B, TAF1D, TAF4B, TAF5, TAFAZZIN, TARBP1, TARS2, TARS3, TASOR, TASOR2, TATDN3, TBC1D1, TBC1D15, TBC1D22A, TBC1D4, TBC1D5, TBC1D9B, TBCD, TC2N, TCF3, TCF7L2, TCP1, TCP11L1, TCTN3, TDRKH, TEAD1, TEDC1, TEX264, TFDP1, TFDP2, TFG, TFRC, THADA, TIMM50, TLE4, TLK1, TLK2, TM7SF2, TM7SF3, TM9SF4, TMC6, TMED10, TMEM126B, TMEM147, TMEM14B, TMEM14C, TMEM183A, TMEM209, TMEM255A, TMEM259, TMEM39A, TMF1, TMPO, TMTC1, TMTC3, TMTC4, TMX2, TNNT1, TNPO1, TOM1L1, TOM1L2, TOMM70, TOP2B, TOP3A, TP53BP1, TP53I13, TPM1, TPM3, TPRA1, TRA2B, TRABD, TRAF3, TRAIP, TRAPPC10, TRAPPC3, TRAPPC8, TRIM2, TRIM27, TRIM37, TRIM41, TRIP12, TRIP13, TRIT1, TRMT61B, TRNAU1AP, TROAP, TRPM4, TRRAP, TSC22D4, TSLIG1, TSLIG3C, TSPAN3, TSPAN6, TTC13, TTC14, TTC7B, TTF2, TTLL1, TTLL4, TTYH3, TUBD1, TUBGCP4, TUT4, TXNDC11, TXNRD2, TYMS, TYW3, UAP1, UBA2, UBA52, UBAC2, UBAP1, UBAP2, UBE2C, UBE2D1, UBE2E1, UBE2F, UBE2G1, UBE2K, UBE2O, UBE2Q2, UBE2T, UBE3A, UBE3C, UBL7, UBLCP1, UBQLN1, UBXN2A, UBXN2B, UBXN4, UCHL3, UCK2, UGGT1, ULK3, UNC119, UNC13B, UNC93B1, UPF2, UQCC1, UQCRC2, UQCRH, URB1, UROS, USB1, USP1, USP10, USP13, USP14, USP15, USP25, USP28, USP33, USP39, USP45, USP48, USP53, USP54, USP8, USP9X, USPL1, UST, UXT, VAPB, VARS2, VCAN, VEGFA, VEZT, VMP1, VPS13A, VPS16, VPS26A, VPS28, VPS33A, VPS36, WASF1, WASF3, WASHC2A, WDFY1, WDHD1, WDR12, WDR19, WDR26, WDR27, WDR44, WDR59, WDR62, WDR82, WDR90, WDSUB1, WIPI2, WNK1, WTAP, WWC2, XIAP, XPNPEP1, XPNPEP3, XPO1, XPOT, YARS1, YBX1, YBX3, YEATS2, YIPF2, YIPF4, YTHDC1, YWHAE, YY1AP1, ZBTB35, ZC3H11A, ZC3H14, ZC3HC1, ZCCHC17, ZCCHC7, ZDHHC2, ZDHHC9, ZFAND2B, ZFAND3, ZFAND6, ZFC3H1, ZFR, ZFX, ZMYM4, ZNF106, ZNF346, ZNF367, ZNF385A, ZNF410, ZNF451, ZNF512, ZNF561, ZNF592, ZNF609, ZNF638, ZNF652, ZNF664, ZNF678, ZNF687, ZNF839, ZSWIM7, ZUP1

Column: pone.0298965.s009.xls-S5_Table_-_MXE-Unnamed_2
Genes (1630): AACS, AAMDC, AARSD1, AASDH, AASS, ABCB10, ABCC1, ABCD4, ABHD14A, ABHD18, ABHD5, ABI1, ABI2, ACAA1, ACAD10, ACAD11, ACAD8, ACADM, ACAT1, ACLY, ACP1, ACSL1, ACSS1, ACTL6A, ACTN4, ACTR1A, ACTR2, ACTR6, ACY1, ADA, ADAM15, ADAM17, ADAM9, ADCK2, ADD3, ADGRB2, ADK, ADNP, ADSL, AFMID, AGAP1, AGK, AGPAT5, AHSA1, AIP, AK4, AK7, AKAP8L, AKIRIN1, AKR7A2, AKT1, AKT3, ALDH16A1, ALDH18A1, ALDH1A2, ALDH2, ALDH7A1, ALDOA, ALG8, ALG9, ALKBH3, ALKBH5, ALKBH6, ALKBH8, AMBRA1, AMDHD2, AMMECR1L, AMOT, AMOTL1, ANAPC1, ANAPC11, ANAPC5, ANAPC7, ANKIB1, ANKRD13A, ANKRD13C, ANKRD17, ANKRD27, ANKRD54, ANO10, ANP32E, ANXA11, ANXA4, AP1AR, AP1G1, AP2B1, AP2M1, AP3S1, AP3S2, APEH, APH1A, APOO, APP, ARCN1, ARF4, ARF5, ARFGAP2, ARFGEF2, ARHGAP12, ARHGDIA, ARID1B, ARIH2, ARL1, ARL13B, ARL3, ARL5B, ARMC1, ARMC10, ARMC8, ARPC2, ARPIN-AP3S2, ARRB2, ASH2L, ASIC1, ASPH, ASS1, ATAD1, ATAD5, ATE1, ATF2, ATG13, ATG3, ATG4B, ATG4D, ATIC, ATL2, ATM, ATOX1, ATP11A, ATP13A3, ATP5F1A, ATP5MG, ATP5MJ, ATP6AP1, ATP6V0A1, ATP7B, ATR, ATXN10, AURKA, B3GALNT2, B4GALT4, B4GALT6, B9D1, BABAM2, BAG6, BAP1, BAZ1B, BBS1, BCAS2, BCL2L12, BCL2L13, BCL7B, BCS1L, BID, BIN1, BIRC6, BKGD, BLMH, BLTP2, BLTP3A, BMP7, BOP1, BORA, BRD7, BRD8, BSDC1, BTAF1, BTBD2, BTN2A2, BTN3A2, BUB1B, BUD23, BZW1, C11orf24, C12orf43, C1QBP, C1orf50, C2CD5, C9orf78, CAB39, CABIN1, CACUL1, CAD, CALU, CANX, CAPN7, CAPRIN2, CASK, CASP8AP2, CAST, CBFB, CBX4, CBX5, CCAR1, CCDC117, CCDC138, CCDC14, CCDC142, CCDC59, CCDC85C, CCDC91, CCM2, CCNT1, CCNY, CCP110, CCR6, CCT2, CCT3, CCT7, CD164, CD46, CDC123, CDC25C, CDC27, CDC5L, CDCA7, CDK4, CDK7, CDKN3, CDS1, CENPH, CENPN, CENPO, CENPT, CEP164, CEP290, CEP72, CEP85, CERS4, CFAP263, CFAP298, CFAP36, CFDP1, CHD3, CHD8, CHEK1, CHEK2, CHID1, CHN1, CHP1, CHTOP, CIAPIN1, CIB2, CIBAR1, CIP2A, CIZ1, CKLF, CKLF-CMTM1, CLCC1, CLIC1, CLK1, CLN3, CLN6, CLPB, CLPTM1L, CLPX, CMC1, CMC2, CMIP, CMTR1, CNDP2, CNOT10, CNOT11, CNOT2, CNOT8, CNTLN, COG6, COLGALT1, COMMD4, COMT, COPE, COPS3, COPS6, COPS7B, COPS8, COPZ1, COQ9, CORO1B, COX10, CPNE1, CPNE2, CPSF1, CPSF4, CRAT, CRCP, CREB5, CREBBP, CRELD2, CREM, CRLF3, CRLS1, CRTAP, CRTC1, CRTC2, CRYL1, CRYZL1, CS, CSDE1, CSE1L, CSGALNACT2, CSNK1D, CSNK2A2, CTBP1, CTBP2, CTDP1, CTDSP2, CTDSPL2, CTH, CTNNA1, CTNNAL1, CTNND1, CTPS2, CTTN, CUX1, CWF19L1, CYB5R4, CYFIP2, CYRIB, DAGLB, DAP3, DARS2, DAZAP1, DBNL, DCAF12, DCAF6, DCP1A, DCTN6, DDB2, DDX11, DDX17, DDX19A, DDX42, DDX47, DDX49, DDX5, DDX50, DDX55, DEF8, DEK, DENND10, DENND1A, DEPDC1, DEPDC1B, DERL2, DET1, DFFA, DGCR2, DGKZ, DGUOK, DHDDS, DHRS11, DHRS4, DHX40, DHX9, DIP2A, DIP2B, DLG1, DLST, DMAC2, DMKN, DMTF1, DNAJB6, DNAJC10, DNAJC11, DNAJC7, DNAL4, DNM1L, DNM2, DNMT1, DONSON, DOT1L, DPH2, DPH5, DPM1, DPP8, DPY19L1, DPY19L4, DPY30, DRAM2, DTD1, DTNB, DUS2, DUSP22, DYM, DYNC1LI2, DZIP3, EAPP, ECD, ECHDC1, ECI2, EDEM2, EEF1AKMT2, EEF1D, EEF2KMT, EFHC1, EGFL7, EGLN1, EI24, EIF2A, EIF2AK1, EIF2D, EIF3A, EIF3G, EIF3H, EIF3I, EIF3K, EIF3L, EIF3M, EIF4B, EIF4E, EIF4G1, EIF4G3, EIF5A, EIPR1, ELF2, ELOC, ELOVL1, ELOVL5, ELP2, ELP3, ELP6, EMC1, EMC3, EMC7, EMC8, EML2, EMSY, ENAH, EP300, EPB41, EPB41L1, EPB41L2, EPB41L3, EPHB4, EPN1, EPRS1, EPS15, EPS15L1, ERG28, ERGIC1, ERI3, ERMARD, ERP44, ESCO1, ESYT1, ESYT2, ETF1, ETFA, EXD2, EXO1, EXOC1, EXOC5, EXOC6, EXOC6B, EXOSC1, EXOSC10, EXOSC9, EXT2, EXTL3, EYA3, EZH1, FAF1, FAHD2A, FAM120A, FAM120B, FAM168B, FAM219B, FAM8A1, FANCA, FANCD2, FANCE, FANCI, FANCL, FARP1, FASTK, FASTKD4, FBLN1, FBXL6, FBXO17, FBXW4, FCGRT, FCHSD2, FEZ2, FGFR1, FGFR2, FGFR3, FGFR4, FHL2, FKBP10, FKBP5, FKBP8, FLAD1, FLCN, FLOT1, FLOT2, FOXJ3, FOXK2, FOXM1, FOXN3, FOXRED1, FPGS, FRA10AC1, FSD1, FTH1, FTO, FUBP3, FUNDC1, FXR2, FXYD5, FYN, G3BP1, G3BP2, GAA, GABPA, GAK, GALNT1, GALNT10, GALNT7, GALT, GAPVD1, GART, GATAD2A, GCOM1, GEMIN2, GINM1, GINS1, GIPC1, GLB1, GLCE, GLE1, GLRX3, GLS, GNAI3, GNB1, GNG4, GNL2, GNPDA2, GNS, GOLM2, GOLPH3L, GON4L, GOT2, GPATCH2L, GPR108, GPSM2, GRAMD1A, GRB10, GSR, GSS, GSTO1, GSTP1, GSTZ1, GTF2H1, GTF2H2, GTF2H3, GTF3C1, GTPBP10, GTPBP3, GTSE1, GUSB, GXYLT2, H2AZ2, HABP4, HACD3, HACL1, HAGH, HARS1, HAT1, HAUS1, HAUS2, HBS1L, HDAC5, HDAC8, HDDC2, HDLBP, HEATR5A, HEATR5B, HERC2, HERC4, HEXA, HIF1A, HIKESHI, HJURP, HM13, HMBS, HMCES, HMG20B, HMGN1, HMGN2, HMGN3, HNRNPA3, HNRNPAB, HNRNPC, HNRNPDL, HNRNPH1, HNRNPLL, HNRNPM, HP1BP3, HPF1, HSDL2, HSP90AB1, HSPA13, HSPA4, HSPA4L, HSPE1-MOB4, HYCC1, ICE1, ICE2, ICMT, IDE, IDH3A, IFNAR1, IFT140, IFT25, IFT38, IFT80, IFT81, IFTAP, IGF2BP2, IGF2BP3, IL6ST, ILRUN, IMMT, IMPACT, IMPDH2, ING4, INPPL1, INTS10, INTS11, INTS8, IP6K1, IQGAP3, IRAK1, IRF3, ISYNA1, ITGB3BP, ITGB5, ITPK1, ITSN1, JARID2, JTB, KANSL2, KANSL3, KARS1, KAT7, KATNB1, KCTD10, KCTD20, KDELR2, KDM1B, KDM5B, KDM5C, KDSR, KHDRBS1, KHDRBS3, KHSRP, KIAA0319L, KIAA1191, KIF11, KIF1C, KIF23, KIF26A, KLC1, KLF12, KLHDC3, KLHL20, KLHL23, KMT5A, KNL1, KNSTRN, KNTC1, KPNA5, KPNB1, KRAS, KRI1, KTN1, KYAT3, LARGE1, LARP1B, LARP4, LARP4B, LARS1, LARS2, LAS1L, LATS1, LBR, LDAH, LDHA, LDLR, LETM1, LETMD1, LGALSL, LIG1, LMBR1, LMNB2, LONP1, LPCAT3, LRP5, LRRC20, LRRC40, LRRC41, LRRC59, LSM10, LSM14A, LSM14B, LTA4H, LTAP1, LTBP4, LTN1, LUC7L3, LY75-CD302, LYPLA1, LYPLAL1, LYRM1, LZIC, MACF1, MACROH2A1, MACROH2A2, MAD1L1, MAEA, MAGED1, MAGED2, MAGT1, MAN2B1, MAN2C1, MAP2K4, MAP4, MAP4K4, MAPK14, MAPK6, MAPK8, MAPK9, MAPKAP1, MAPKAPK5, MARF1, MARK3, MAST2, MATK, MATR3, MAVS, MBD1, MBD2, MBNL1, MBOAT2, MCCC2, MCM2, MCM6, MCM8, MDH1, MDM2, MED1, MED13, MED13L, MED24, MEF2A, MEF2D, MEGF8, MELK, METTL26, METTL2B, METTL5, METTL8, MFF, MFN2, MGME1, MGRN1, MIB2, MIF4GD, MINDY3, MINPP1, MIS18A, MIS18BP1, MKRN1, MKS1, MLLT3, MMAB, MNAT1, MND1, MOB4, MOCS2, MORF4L1, MORF4L2, MOV10, MPDU1, MPDZ, MPHOSPH9, MPRIP, MPV17, MRC2, MRE11, MRPL15, MRPL30, MRPL37, MRPL39, MRPL4, MRPL45, MRPL48, MRPL55, MRPS15, MRPS18A, MRPS18C, MRPS25, MRRF, MSH2, MSH5, MSH6, MSI2, MTA1, MTA3, MTCH2, MTFR1, MTG2, MTHFD1, MTHFSD, MTIF2, MTIF3, MTMR1, MTMR14, MTR, MTX2, MVB12A, MVK, MYCBP2, MYL6, MYO19, N4BP2L2, NAA20, NAA25, NAA60, NAB1, NAP1L1, NARF, NARS2, NASP, NBN, NBPF9, NCAPD3, NCAPG, NDC1, NDEL1, NDRG1, NDUFA10, NDUFA13, NDUFA5, NDUFA7, NDUFAB1, NDUFS1, NDUFS2, NDUFS4, NDUFV2, NEDD1, NEDD8-MDP1, NEMF, NEO1, NET1, NF1, NFATC3, NFE2L3, NFIX, NFU1, NFYB, NFYC, NGLY1, NICOL1, NID1, NIN, NIPA2, NIPBL, NIPSNAP2, NME2, NMRAL1, NMU, NOAZFP, NOL10, NOL11, NOL8, NOL9, NOP16, NPEPPS, NPLOC4, NPM1, NPRL2, NPRL3, NPTN, NR2C1, NRAS, NRDC, NSD2, NSDHL, NSMF, NSUN2, NT5C2, NT5C3B, NT5DC2, NUBP1, NUBP2, NUCKS1, NUCLEOLIN, NUDT3, NUDT5, NUMA1, NUMB, NUP133, NUP160, NUP188, NUP214, NUP43, NUP54, NUP85, NUP88, NUSAP1, NUTF2, NVL, NXF1, OCLN, ODF2, OFD1, OGDH, OGFOD1, OGT, OPA1, ORC4, ORC5, ORC6, OSBPL1A, OTUD5, OTULIN, OXCT1, OXSR1, P3H4, P4HA1, P4HA2, PAAF1, PABPC1, PACC1, PACRGL, PACS2, PAIP1, PAK1, PALLD, PAPOLA, PARK7, PARN, PARPBP, PARVB, PAWR, PBRM1, PBX1, PCBP2, PCCA, PCCB, PCID2, PCNP, PCNX1, PCSK6, PCYT1A, PDCD2, PDCD5, PDCD6, PDE9A, PDHX, PDK1, PDLIM7, PDSS1, PDXK, PDZD8, PEMT, PER1, PEX14, PEX7, PFDN5, PFKL, PFKM, PGAP2, PHAX, PHC1, PHF10, PHF20, PHF21A, PHTF1, PHTF2, PHYH, PHYHD1, PHYKPL, PI4KB, PIBF1, PIGF, PIGK, PIGP, PIGS, PIK3C3, PIK3CB, PIKFYVE, PILRB, PIN4, PIP4K2A, PIP5K1A, PITPNA, PKM, PKN2, PKN3, PLA2G6, PLAGL1, PLAT, PLEKHB2, PLGRKT, PLK4, PLOD1, PLOD2, PLS3, PLSCR1, PMF1, PMF1-BGLAP, PMS1, PNKP, PNPLA8, POC1B, POGK, POLA1, POLB, POLD1, POLDIP3, POLE, POLE3, POLK, POLL, POLR1B, POLR2G, POLR2J3, POLR3GL, POLR3H, POMGNT1, POP5, POT1, POU2F1, PPA1, PPA2, PPHLN1, PPIA, PPIL3, PPM1D, PPM1G, PPM1K, PPOX, PPP1CB, PPP1R12A, PPP1R8, PPP2CA, PPP2R1B, PPP2R2A, PPP2R3C, PPP2R5C, PPP3CB, PPP4C, PPP6R2, PPP6R3, PPRC1, PRDM4, PREPL, PRKAA2, PRKACA, PRKAR2A, PRKCZ, PRKDC, PRKRIP1, PRMT2, PRMT3, PRMT5, PRMT7, PRPF3, PRPF40A, PRPSAP1, PRPSAP2, PRR5-ARHGAP8, PRRC2C, PRUNE1, PSAT1, PSMA4, PSMA6, PSMB3, PSMB7, PSMD1, PSMD13, PSME3, PSME4, PSPH, PTAR1, PTCD2, PTDSS1, PTDSS2, PTGES3, PTGES3L-AARSD1, PTGR2, PTK2, PTK7, PTMA, PTPA, PTPN11, PTPN13, PTPN2, PTPRF, PTPRU, PUM1, PUS1, PUS7, PYCR2, QPCTL, R3HDM1, RAB11FIP3, RAB11FIP4, RAB13, RAB18, RAB1A, RAB34, RAB3GAP2, RAB4A, RAB5B, RAB5IF, RAB6A, RABEPK, RABGGTB, RAD17, RAD23B, RAD50, RAD51C, RAD54L, RADIL, RALGAPB, RALGPS2, RALY, RANGAP1, RAP1B, RAP1GDS1, RARS2, RAVER1, RBBP4, RBBP7, RBBP8, RBFA, RBFOX2, RBL2, RBM23, RBM27, RBM39, RBM6, RBMS2, RBMX, RBX1, RC3H2, RCAN3, RCC1, RDM1, RELA, REV3L, REX1BD, RFC1, RFC2, RFC4, RFC5, RFWD3, RGP1, RGS10, RHBDD3, RHOBTB1, RHOT2, RHPN2, RIMS3, RINT1, RIPK1, RMDN1, RNF115, RNF121, RNF123, RNF138, RNF14, RNF213, RNF4, RNF40, RNPEP, RNPEPL1, RPA1, RPAIN, RPAP2, RPE, RPL10A, RPL13A, RPL18, RPL18A, RPL21, RPL26, RPL3, RPL32, RPL36, RPL4, RPL9, RPLP0, RPN1, RPN2, RPP14, RPS10-NUDT3, RPS13, RPS2, RPS21, RPS24, RPS3, RPS5, RPS7, RPS9, RPSA, RPTOR, RRAGD, RRM2B, RRP1B, RTCA, RTF2, RTKN2, RTN3, RUSC1, RUVBL1, RWDD1, RWDD3, SAE1, SAMD11, SAP30, SARNP, SASS6, SAV1, SCAF8, SCAMP1, SCAP, SCARB1, SCFD1, SCMH1, SCP2, SCPEP1, SCRN3, SDHA, SEC11A, SEC23A, SEC24B, SEC31A, SECISBP2, SELENBP1, SELENOI, SENP1, SENP2, SERBP1, SERF2, SERGEF, SERPINE2, SESN3, SETD2, SETD4, SETD7, SETDB1, SEZ6L2, SF1, SF3A3, SF3B1, SF3B2, SFI1, SFXN2, SGSH, SH3BP5, SH3GL3, SH3GLB1, SH3GLB2, SHLD2, SHOC2, SIGMAR1, SIN3A, SIRAL1, SIRT1, SIRT6, SKA3, SLAIN1, SLC17A5, SLC20A2, SLC22A17, SLC25A1, SLC25A12, SLC25A13, SLC25A17, SLC25A23, SLC25A26, SLC25A3, SLC25A30, SLC25A33, SLC25A36, SLC25A38, SLC25A39, SLC29A2, SLC30A5, SLC30A9, SLC33A1, SLC35A3, SLC35B2, SLC35B4, SLC35F5, SLC37A3, SLC39A14, SLC39A9, SLC50A1, SLC5A6, SLC66A2, SLC71A2, SLC75A1, SLC7A1, SLC7A6, SLIT2, SLK, SLTM, SLX9, SMARCC1, SMARCD1, SMARCE1, SMC2, SMC4, SMG1, SMG7, SMPD4, SMU1, SNAPC3, SNCB, SND1, SNF8, SNRNP70, SNRPD3, SNRPE, SNX1, SNX17, SNX25, SNX5, SNX6, SOAT1, SORD, SOS1, SP3, SPAST, SPC25, SPDYA, SPECC1L, SPEN, SPG21, SPIDR, SPNS1, SPPL3, SRBD1, SRCAP, SREBF2, SRGAP2C, SRM, SRP54, SRPK2, SRSF11, SRSF3, SRSF5, SSB, SSBP3, ST13, ST3GAL4, STAG1, STAT5B, STAU1, STAU2, STEEP1, STK25, STK26, STK3, STK40, STOML2, STRADA, STRADB, STT3A, STYXL1, SUB1, SUGP1, SUGP2, SUGT1, SUMF2, SUN1, SUPT16H, SWAP70, SYAP1, SYMPK, SYNE2, SYNJ2BP-COX16, TACC3, TADA2A, TADA3, TAF1B, TAF1D, TAF4B, TAF5, TARBP1, TARS2, TARS3, TASOR, TASOR2, TATDN3, TBC1D1, TBC1D15, TBC1D22A, TBC1D4, TBC1D5, TBC1D7, TBC1D9B, TBCD, TC2N, TCF3, TCF7L2, TCP1, TCP11L1, TCTN3, TDRKH, TEAD1, TEDC1, TEX264, TFDP1, TFDP2, TFG, TFRC, THADA, TIMM50, TLE4, TLK1, TLK2, TM7SF2, TM7SF3, TM9SF4, TMC6, TMED10, TMEM126B, TMEM147, TMEM14B, TMEM14C, TMEM183A, TMEM209, TMEM255A, TMEM259, TMEM39A, TMF1, TMPO, TMTC1, TMTC3, TMTC4, TMX2, TNNT1, TNPO1, TOM1L1, TOM1L2, TOMM70, TOP2B, TOP3A, TP53BP1, TP53I13, TPM1, TPM3, TPRA1, TRA2B, TRABD, TRAF3, TRAIP, TRAPPC10, TRAPPC3, TRAPPC8, TRIM2, TRIM27, TRIM37, TRIM41, TRIP12, TRIP13, TRIT1, TRMT61B, TRNAU1AP, TROAP, TRPM4, TRRAP, TSC22D4, TSLIG1, TSLIG3C, TSPAN3, TSPAN6, TTC13, TTC14, TTC7B, TTF2, TTLL1, TTLL4, TTYH3, TUBD1, TUBGCP4, TUT4, TXNDC11, TXNRD2, TYMS, TYW3, UAP1, UBA2, UBA52, UBAC2, UBAP1, UBAP2, UBE2C, UBE2D1, UBE2E1, UBE2F, UBE2G1, UBE2K, UBE2O, UBE2Q2, UBE2T, UBE3A, UBE3C, UBL7, UBLCP1, UBQLN1, UBXN2A, UBXN2B, UBXN4, UCHL3, UCK2, UGGT1, ULK3, UNC119, UNC13B, UNC93B1, UPF2, UQCC1, UQCR11, UQCRC2, UQCRH, URB1, UROS, USB1, USP1, USP10, USP13, USP14, USP15, USP25, USP28, USP33, USP39, USP45, USP48, USP53, USP54, USP8, USP9X, USPL1, UST, UXT, VAPB, VARS2, VCAN, VEGFA, VEZT, VMP1, VPS13A, VPS16, VPS26A, VPS28, VPS33A, VPS36, WASF1, WASF3, WDFY1, WDHD1, WDR12, WDR19, WDR26, WDR27, WDR44, WDR59, WDR62, WDR82, WDR90, WDSUB1, WIPI2, WNK1, WTAP, WWC2, XIAP, XPNPEP1, XPNPEP3, XPO1, XPOT, YARS1, YBX1, YBX3, YEATS2, YIPF2, YIPF4, YTHDC1, YWHAE, YY1AP1, ZBTB35, ZC3H11A, ZC3H14, ZC3HC1, ZCCHC17, ZCCHC7, ZDHHC2, ZDHHC9, ZFAND2B, ZFAND3, ZFAND6, ZFC3H1, ZFR, ZFX, ZMYM4, ZNF106, ZNF346, ZNF367, ZNF385A, ZNF410, ZNF451, ZNF512, ZNF561, ZNF592, ZNF609, ZNF638, ZNF652, ZNF664, ZNF678, ZNF687, ZNF839, ZSWIM7, ZUP1
